Paper: PMC3757241
Source: Rummagene, which extracts columns of genes from supplementary tables. Genes are given as human symbols even where the study used another organism, and not in the table's order.

Column: oncotarget-04-830.nxml--Angiogenic_factors; oncotarget-04-830.nxml--Mediator; oncotarget-04-830.nxml--Soluble_mediator
Caption: of two mTOR inhibitors (rapamycin 1 μM, temsirolimus 0.1 μM) and two PI3K inhibitors (GDC-09**4**)  Effects of mTOR and PI3K inhibitors on the constitutive release of angioregulatory mediators by primary human AML cellsCXCL8CXCL9CXCL10CXCL11Ang-1Ang-2VEGFHGFMMP-2MMP-9
Genes (8): VEGFA, CXCL8, MMP2, HGF, CXCL9, MMP9, CXCL11, CXCL10
